Source: Rummagene, which extracts columns of genes from supplementary tables. Genes are given as human symbols even where the study used another organism, and not in the table's order.

Genes (11): CTLA4, INPPL1, HLA-A, CD70, CD86, CD58, CD74, CD28, INPP5D, CD27, CD80
Column: 12935_2019_Article_955.nxml--Gene
Caption: between PD-1/PD-L1 expression and important immune checkpoints. As shown in Fig. 4 and Table **3**  Co-expression analysis between PD-1/PD-L1 and immune checkpointsCD28CD80CD86CTLA4INPP5DINPPL1CD58CD27CD70HLA-ACD74

Genes (276): LCP2, IL4R, CTSW, WIPF1, APOL1, SLAMF6, GIMAP5, NLRP1, ALOX5, CTLA4, IL7, SIRPG, TNFSF14, CST7, GPR171, CD37, SNX20, DEF6, SLC22A31, WAS, DOCK2, CD40LG, CXCL9, CXCR3, P2RY8, RUNX3, RTP5, PARVG, CNR2, SLFN14, PLEK, CLEC2D, IKZF3, SLFN12L, IL21, GRAP2, IL4I1, P2RX5, SCML4, AKNA, TBX21, TESPA1, NFATC2, RASSF2, LYL1, PARP15, MFNG, FGR, CYTH4, CD244, CD96, DDIT4L, ITGAE, CD8A, FCAMR, IFFO1, CD2, KCNAB2, IL21R, STK10, FUT2, FCRL3, SIGLEC10, CD3G, FASLG, CCL19, GZMA, BTN3A1, SASH3, CD274, CD72, BIN2, CD209, MAP2K6, KCNJ10, ACAP1, PLCB2, CD38, XCL2, HVCN1, ITGB7, FUT7, ITGAL, NCF4, NFKB2, GPR174, ARHGAP15, PAG1, CD7, ZAP70, ARHGAP9, KLHL6, GIMAP7, CD53, NCKAP1L, TMIGD2, GMIP, CD247, TNFRSF9, NUGGC, PYHIN1, IRF8, CEBPE, SH2D2A, UBASH3A, LAT2, PLEKHO1, NUB1, GZMK, TXK, IFNG, CYSLTR2, FMNL1, CD79B, PLAC8, BTK, SPIB, CELF2, APBB1IP, TBC1D10C, LY9, KLRB1, GNE, TAGAP, CSF2RB, EPCIP, GIMAP1, STK17B, PRKCB, RIN3, ICOS, CD28, NLRC3, IDO1, LGALS2, MYO1G, PAPLN, CXorf65, CD27, MAP3K14, C16orf54, IL2RG, ZC3H12D, PIK3CD, SSTR3, GRIN3A, GTSF1L, NCF1, FCRLA, CD79A, IKZF1, PPP1R16B, MAP4K1, POU2F2, EBI3, IL10RA, RASGRP2, PTPRC, SMAP2, VASH1, ZNF683, APOBEC3H, ICAM3, P2RY10, TCF7, TSPAN32, FLT3LG, SAMD3, ARHGAP30, CD22, IBA57, TIGIT, S1PR4, PAX2, SLC2A6, CYTIP, DAZL, PDCD1, ZNF831, ITK, GPSM3, LTA, TMC8, GZMH, PRKCQ, FCER2, SLAMF1, FAM78A, CD8B, CD74, TNFRSF13B, C11orf21, APOBEC3G, KCND1, BTLA, INPP5D, TCL1A, ZNF80, IDO2, FERMT3, STAT4, STAP1, IL32, FAM20A, TAB2, WDFY4, COL4A4, CEACAM21, SCIMP, RAC2, BIRC3, NKG7, TNFAIP8, CORO1A, SEL1L3, GMFG, DGKA, TRAT1, FCN1, CD40, GRIN2D, GZMM, SLAMF7, HCLS1, EVI2B, ARHGAP25, EOMES, CD19, SIT1, LCK, RASAL3, CRTAM, SP140, CD3E, PTPN7, GIMAP4, PRF1, FYN, SPN, PIK3IP1, CD6, CD5, TLDC2, KLRD1, FOXP3, SLA2, ANKRD44, PRDM1, CASP5, IL16, VAV1, CASP10, SELPLG, HTR3E, TNFRSF1B, ARHGEF18, SH2D1A, GZMB, FMO2, LAG3, PLA2G2D, PSTPIP1, RGS1, FGD2, GAB3, TRAF3IP3, TYMP, TRAF1, CARD11, IL17REL, JAK3, CD3D, MYO1F, CD226, CD48, IL12RB1
Column: 12935_2019_955_MOESM1_ESM.docx-0-gsm
Caption: As PD-**1**  Additional file 1: Table S1. Prognostic analysis of PD1/PDL1 co-expressing genes

Paper: PMC6734479
